Paper: PMC10223080
Source: Rummagene, which extracts columns of genes from supplementary tables. Genes are given as human symbols even where the study used another organism, and not in the table's order.

Column: metabolites-13-00662.nxml--Upstream_Regulators
Caption: of Differentiation 40 (CD40), CD274, D-glucose, choline kinase alpha (CHKA), and aquaporin 7 (AQP7) (**Table 5**)  Upstream regulators and their relative z-score in relation to metabolites in FHN-affected boneATMCPT1BCD40CD274CHKAAQP7
Genes (6): AQP7, ATM, CD274, CD40, CHKA, CPT1B
